Paper: PMC10154356
Gene lists read by software from the paper's tables and supplementary files (Rummagene). Names were converted to human gene symbols, whatever the organism studied; row order is not kept.

Column: 41419_2023_5731_MOESM4_ESM.docx-0-Table_S3_Primer_sequences_for_quantitative_real-time_PCR
Caption: Table S3
Genes (16): AKT1, AKT3, ATXN3L, BAP1, BAX, BBC3, BCL2, ESR2, FBXW7, HAP1, KLF5, MDM2, SMURF2, TBP, TCEAL1, WWP1
